Paper: PMC2860783
Source: Rummagene, which extracts columns of genes from supplementary tables. Genes are given as human symbols even where the study used another organism, and not in the table's order.

Column: v1.xml-Table_1-GENE
Genes (13): ANGPT4 MYO10 CA9 HLA-DRA TNXB PHF1 B4GALT1 JCAD HSPA12B CAMK2G CNTFR ITGA2 AGER
